Gene lists read by software from the paper's tables and supplementary files (Rummagene). Names were converted to human gene symbols, whatever the organism studied; row order is not kept.

Genes (8): CD160, CDCA7, ING4, FAM3A, HELB, PPP1R15A, PIP5K1C, SRPRA
Column: Table3.docx-0-Gene

Paper: PMC12221935
